Gene lists read by software from the paper's tables and supplementary files (Rummagene). Names were converted to human gene symbols, whatever the organism studied; row order is not kept.

Genes (14): CD44 ITGB4 KRT7 CLDN4 TWF1 AFP SPP1 DDC PROM1 DLK1 NCAM1 ITGA6 EPCAM KRT19
Column: v1.xml-Table_10_1-Marker

Paper: PMC4708083
